Source: Rummagene, which extracts columns of genes from supplementary tables. Genes are given as human symbols even where the study used another organism, and not in the table's order.

Genes (27): BMPR1A, NOTCH2, HEY2, VEGFA, DVL1, BMPR2, ETS1, PCDHA9, BRAF, JAG1, HES1, TGFBR2, TGFB3, SOS1, SMAD6, NOTCH1, GDF1, ACVR1, PTPN11, BCL9, ACVR2B, APC, EDN1, ADAM17, TGFB2, TGFBR1, DCHS1
Column: biomolecules-09-00879.nxml--Gene
Caption: mutated in mice and humans, as well as their resulting phenotypes, are described in **Table 2**  Cell signaling genes associated with CHD and their phenotypes in patients and miceNotch SignalingADAM17HES1HEY2JAG1NOTCH1NOTCH2WNT/β-Catenin SignalingAPCBCL9DCHS1DVL1EDN1PCDHA9TGF-β/BMP/Nodal SignalingACVR1ACVR2BBMPR1ABMPR2GDF1SMAD6TGFB2TGFB3TGFBR1TGFBR2RAS/MAPK SignalingBRAFPTPN11SOS1VEGF SignalingETS1VEGFA

Paper: PMC6995556
